Paper: PMC5929907
Source: Rummagene, which extracts columns of genes from supplementary tables. Genes are given as human symbols even where the study used another organism, and not in the table's order.

Column: elife-32490-supp2.xlsx-pathway_genes-WM852; elife-32490-supp2.xlsx-pathway_genes-Unnamed_2
Caption: differentially expressed genes in WM852* and Bowes* cells and sorted them to the pathways (**Supplementary file 2**)  related to Figure 2 and containing all genes significantly up- and downregulated listed for both cell lines in the selected pathways
Genes (170): ABI2, ACTB, ACTG1, ACTN1, ACTN4, ADCY1, ADCY2, ADCY3, ADCY4, ADCY9, ADRB1, APC, ARAF, ARHGAP35, ARHGEF4, ARHGEF6, ARPC1A, ARPC2, ARPC4, BCAR1, BIRC2, BIRC3, BMP4, BMP6, CCND2, CD36, CD44, CDK1, CFL1, CHRM2, CHRM5, CLDN5, COL4A1, COL4A2, COL4A5, CREBBP, CSK, CSNK1D, CSNK2A1, CSNK2B, CTNNA3, CYFIP1, DIAPH1, DRD2, EPB41L3, ERBB2, FARP2, FGD1, FGF1, FGF12, FGF9, FGFR1, FGFR3, FGFR4, FLNA, FLNB, FLT4, FN1, GDF7, GIT1, GJA1, GNA11, GNAI2, GNAS, GRB2, GSN, GUCY1A2, GUCY1B1, HCLS1, HSPG2, IGF1R, INSR, IQGAP3, ITGA1, ITGA3, ITGA6, ITGA9, ITGAE, ITGAL, ITGAX, ITGB3, ITGB4, ITGB8, ITPR3, KDR, LAMA4, LAMC2, LEF1, LIMK1, LMO7, LPAR1, MAP2K2, MAPK1, MAPK3, MAPK7, MSN, MYH10, MYH14, MYH9, MYL12A, MYLK, MYLK2, NCKAP1L, NECTIN1, NECTIN2, PAK1, PAK4, PDGFA, PDGFB, PDGFRB, PFN1, PIK3CD, PIP4K2C, PIP5K1B, PIP5K1C, PLCB3, PPP1CA, PRKACA, PRKCA, PRKCB, PRKCE, PRKCH, PTPN6, PTPRB, PTPRF, PXN, RAC2, RAC3, RAF1, RAP1B, RELN, RRAS, RRAS2, SDC1, SDC2, SLC9A1, SMAD1, SMAD6, SMURF2, SNAI1, SORBS1, SOS1, SPTAN1, SRC, SSH1, SSH2, SSH3, SV2B, TCF7, TCF7L1, TCF7L2, TGFB2, TGFBR1, TGFBR2, TIAM1, TJP2, TMSB4X, TUBA1B, TUBA1C, TUBB, TUBB4B, TUBB6, VAV3, VCL, VEGFC, VWF, WASF2, WASF3, WASL, ZYX

Column: elife-32490-supp2.xlsx-pathway_genes-Bowes
Genes (114): ACTG1, ACTN1, ADCY4, ADRB1, ARHGAP35, ARHGEF6, ARPC1A, ARPC2, ARPC4, BCAR1, BIRC2, BIRC3, BMP2, BMP4, BMP6, CAV1, CAV2, CCND2, CD36, CD44, CD47, CFL2, CLDN5, COL11A2, COL4A1, COL4A2, COL4A5, CREBBP, CSNK2A1, CYFIP1, DIAPH1, F2R, FARP2, FGF2, FGF9, FGFR1, FLNA, FLNB, FLNC, FLT4, FN1, GDF5, GDF7, GJA1, GNAI2, GNAS, GNG12, GSN, HCLS1, HSPG2, ID3, INSR, ITGA1, ITGA11, ITGA3, ITGA5, ITGA9, ITGAE, ITGB1, ITGB3, JUN, KDR, LAMA4, LAMB1, LAMC1, LAMC2, LTBP1, MAPK1, MRAS, MSN, MYH10, MYH9, MYL12A, MYLK, MYLK2, PARD3, PARVA, PDGFA, PDGFB, PDGFD, PIP5K1B, PRKCE, PRKCH, PTPRB, PTPRF, PXN, RAB3B, RAC2, RAC3, RAP1B, RELN, RRAS, RRAS2, SDC1, SDC2, SMAD1, SMAD3, SMAD6, SMURF2, SPTAN1, SSH1, SV2B, TGFB2, TGFBR2, THBS1, TJP2, TMSB4X, TUBB2B, TUBB6, VAV3, VCL, VEGFC, VWF, WASF3

Column: elife-32490-supp2.xlsx-pathway_genes-Unnamed_13
Genes (112): ACTG1, ACTN1, ADCY4, ADRB1, ARHGAP35, ARHGEF6, ARPC1A, ARPC2, ARPC4, BCAR1, BIRC2, BIRC3, BMP2, BMP4, BMP6, CAV1, CAV2, CCND2, CD36, CD44, CD47, CFL2, CLDN5, COL11A2, COL4A1, COL4A2, COL4A5, CREBBP, CSNK2A1, CYFIP1, DIAPH1, F2R, FARP2, FGF2, FGF9, FGFR1, FLNA, FLNB, FLNC, FLT4, FN1, GDF5, GDF7, GJA1, GNAI2, GNAS, GNG12, GSN, HCLS1, HSPG2, ID3, INSR, ITGA11, ITGA3, ITGA5, ITGA9, ITGAE, ITGB1, ITGB3, JUN, KDR, LAMA4, LAMB1, LAMC1, LAMC2, LTBP1, MAPK1, MRAS, MSN, MYH10, MYH9, MYL12A, MYLK, MYLK2, PARD3, PARVA, PDGFA, PDGFB, PDGFD, PIP5K1B, PRKCE, PRKCH, PTPRB, PTPRF, PXN, RAB3B, RAC2, RAC3, RAP1B, RELN, RRAS, RRAS2, SDC1, SDC2, SMAD1, SMAD3, SMAD6, SMURF2, SSH1, SV2B, TGFB2, TGFBR2, THBS1, TJP2, TMSB4X, TUBB2B, TUBB6, VAV3, VCL, VEGFC, VWF, WASF3

Column: elife-32490-supp1.xlsx-WM852_DESeq2_2foldGenes-hgnc_symbol
Caption: of 347 was downregulated (<2 fold change, p<0.05) in the LEC primed WM852* cells (**Supplementary file 1**)  related to Figure 2 and containing more than two fold significantly altered genes
Genes (861): ABAT, ABCA1, ABCA12, ABCA3, ABCA4, ABCB5, ABCG1, ABHD14A, ABHD8, ABI3BP, ABLIM1, ABRAXAS1, ABTB2, ACACB, ACE, ACSL5, ACTB, ACTR6, ACVRL1, ACYP1, ADAM12, ADAM15, ADAMTS5, ADARB1, ADCY2, ADD2, ADGRA2, ADGRB2, ADGRF5, ADGRV1, ADIPOR1, ADM5, ADRB1, AFF3, AGMAT, AGTR1, AHRR, AIF1L, AKAP3, AKR7A2, ALDH1A1, ALDH1A3, ALDOA, ALG3, ALPK2, ALPK3, ALS2CL, AMACR, ANGPT2, ANGPTL2, ANKRD1, ANKRD13B, ANKRD55, ANO2, ANPEP, ANXA9, AP1B1, APOL3, APOL6, ARHGAP27, ARHGDIB, ARL4A, ARRB1, ART4, ATG4D, ATP10A, ATP2C2, ATP5ME, ATP8A1, B3GNT7, B4GALNT1, B4GALNT3, BAG3, BAIAP2L2, BBLN, BCAP31, BCKDK, BCL6B, BCL9, BCO2, BCOR, BEAN1, BEST1, BHLHE40, BIRC3, BMP4, BMP8B, BMX, BRINP2, BRSK1, BST2, BTBD2, C11orf24, C16orf95, C1orf115, C2orf81, C5orf58, CA11, CA5B, CADM1, CADM3, CADM4, CALCRL, CALHM5, CAPG, CAPN5, CARD10, CARM1, CASP10, CAVIN2, CC2D1A, CCDC102A, CCDC141, CCDC146, CCDC149, CCDC30, CCL19, CCL20, CCND2, CCNJL, CD200, CD226, CD34, CD36, CD74, CD82, CD93, CDC26, CDC42EP1, CDC42EP2, CDC42EP3, CDH23, CDH5, CDH8, CDHR3, CDK16, CDKN1C, CDYL2, CEACAM1, CEP112, CERS4, CFAP54, CFAP57, CFAP69, CFAP70, CFH, CFL1, CFTR, CGNL1, CHL1, CHPF, CHRM2, CHST1, CHST8, CIITA, CITED4, CLCN2, CLDN1, CLMN, CLPTM1, CMTM7, CMYA5, CNNM4, CNTN4, COBL, COL1A1, COL1A2, COL4A3, COL5A3, COL6A3, COL6A6, COQ9, CORO2B, COX6C, COX7A1, CP, CPT1C, CPXM1, CRACR2A, CRIPT, CRYAB, CSMD2, CSNK2B, CTNNBIP1, CTSA, CTSS, CTSZ, CTXN1, CXCL2, CXCL8, CYB5R2, CYB5R3, CYCS, CYP1A1, CYP2S1, CYP51A1, DAAM2, DAG1, DAP, DAPK2, DBNDD1, DCSTAMP, DEPP1, DGKE, DGKI, DHRS13, DHRS3, DHRS7, DIPK2B, DLEC1, DLG2, DLGAP1, DLX5, DNAAF8, DNAH10, DNAH11, DNAH12, DNAH2, DNAH3, DNAH5, DNAH6, DNAH7, DNAJB9, DOCK2, DRD2, DUSP1, DVL3, DYSF, EAF2, ECHDC2, ECM1, ECSCR, EDC4, EDIL3, EDN1, EEIG1, EFCAB5, EFEMP1, EGF, EGFL7, EGR3, EIF4EBP1, ELMO1, EMCN, EMG1, EPB41L3, EPB41L4A, EPHA7, EPHB3, EPN1, EPS8L1, ERBB2, ERBB3, ERG, ESAM, ESM1, ESRRG, ETHE1, EVI5L, EXTL1, F11R, F2RL1, FABP4, FABP7, FAM124B, FAM174C, FAM217A, FAM222A, FAM89B, FASN, FBLN1, FBXL13, FCGRT, FCRLA, FEM1A, FER1L5, FES, FGD1, FGD5, FGF1, FGFR1, FGFRL1, FHAD1, FKBP3, FLG2, FLT4, FMC1, FNDC10, FOSL1, FOXD3, FOXF1, FOXK2, FOXM1, FOXO4, FOXP1, FOXP2, FRAS1, FREM1, FREM2, FSCN1, FSIP1, FSIP2, FSTL3, FTL, FUCA1, FXYD5, G6PC3, G6PD, GAA, GABPB2, GAK, GALNT15, GALNT4, GAMT, GARNL3, GAS7, GCNT2, GFAP, GIMAP4, GIMAP5, GIMAP6, GIMAP8, GIPC3, GIT1, GJA1, GJA4, GJB1, GLI2, GMFG, GNAZ, GPAA1, GPR137, GPR137C, GPR153, GPR3, GPRC5B, GPRIN3, GRAMD1A, GRIA4, GRK3, GSTO2, GUCY1A2, H2AC8, H2AX, H2AZ1, H2BC26, H3C11, H3C12, H3C3, H3C8, H4C1, H4C11, H4C12, H4C13, H4C16, H4C2, H4C5, H4C6, H4C9, HAUS1, HCAR1, HCFC1, HCLS1, HECW2, HEY1, HHIP, HHIPL2, HIC1, HID1, HIPK2, HLA-DMA, HLA-DMB, HLA-DPA1, HLA-DQB1, HLA-DRA, HLA-DRB5, HMG20B, HMGA1, HMGCS1, HNMT, HPCAL1, HSD17B2, HSPE1, HTR1D, HTRA3, ICAM2, ID4, IDI1, IER3, IER5, IFI44L, IFI6, IFITM2, IGFBP4, IGFBP7, IGSF10, IL11, IL15, IL32, IL37, IL3RA, IMPG2, INO80C, INSIG2, INSR, IPO4, IQCC, ISG15, ITGB4, ITIH6, ITM2C, ITPK1, JAK3, JCAD, JMJD8, JPH2, KCNJ15, KCTD12, KIAA1217, KIAA1549L, KIF21B, KIF6, KLHL3, KLRD1, KSR2, KYNU, LAMA3, LAMB4, LAMP3, LARGE1, LBH, LCP2, LDB1, LDB2, LEF1, LEPR, LGI4, LHX1, LIPT2, LMF1, LMO2, LOC400499, LONRF1, LONRF2, LOXL3, LOXL4, LRMDA, LRP1B, LRP5, LRRC2, LRRC32, LRTM3, LSMEM1, LURAP1L, LXN, LY6K, LY96, LZTS1, MACROD2, MAFK, MAGED1, MANEAL, MAOA, MAPK13, MAPK8IP1, MCF2L, MCF2L2, MCTP2, MDH2, MERTK, METTL26, MFSD12, MGAT4C, MGAT5B, MGP, MKI67, MLLT1, MMACHC, MMP15, MMP17, MMP2, MMRN1, MMRN2, MOV10L1, MPZ, MRC1, MRGPRX4, MROH8, MRPL23, MRPL37, MRPL4, MRPS18A, MRPS18C, MRPS2, MTUS1, MUC12, MUC6, MYBL2, MYCL, MYCT1, MYH15, MYO1G, MYO5C, MYO7B, MYRIP, N4BP3, NACC1, NAXE, NDOR1, NFASC, NFATC2, NFATC4, NFIA, NFIC, NGFR, NHSL3, NINJ1, NLRP1, NLRP3, NME4, NMNAT2, NMRK1, NOC4L, NOTCH1, NOTCH3, NOTUM, NOVA2, NPIPB11, NPIPB5, NPRL3, NPTX1, NRCAM, NSMCE2, NTN4, NTRK2, NTRK3, OAS2, OASL, OBSCN, ONECUT2, OPTN, OSR1, OTUB2, OTUD7A, PAIP2B, PALD1, PALM3, PALMD, PAPLN, PAQR5, PATL2, PCNX3, PCOLCE, PDE10A, PDE11A, PDE2A, PDK4, PDPN, PECAM1, PEDS1, PERM1, PET100, PFKFB2, PGAP6, PGF, PGLS, PIGQ, PIGT, PINLYP, PIP5K1C, PITPNM2, PKD1L1, PKD1L2, PKDREJ, PKHD1L1, PLA2G4C, PLA2G7, PLA2R1, PLCG2, PLCL1, PLEKHG4B, PLEKHH2, PLPP2, PLSCR4, PLXDC1, PLXNA4, PLXNB3, PMAIP1, PMEL, PODXL, POLD2, POLE4, POMGNT2, PPDPF, PPFIBP2, PPIC, PPL, PPP1R14C, PPP1R16B, PPP1R9A, PPP2R2B, PPT2, PRAF2, PRDM8, PRDX1, PREX1, PREX2, PRKCD, PRR5L, PRRC2A, PRSS33, PRUNE2, PSMC3, PSMD10, PSMF1, PTCH1, PTGES, PTHLH, PTPN6, PTPRB, PTPRN, PTPRO, PTPRZ1, PXN, RAB1B, RAB27B, RAB5C, RAC2, RAET1E, RAMP1, RAMP3, RAPGEF4, RAPGEF5, RARA, RASD2, RASGRP3, RASIP1, RASL12, RASSF2, RELN, REM1, RGS16, RGS19, RHBDF1, RHOB, RITA1, RNF121, RNF125, RNF126, RNF144B, RNF152, RNF26, RNPEP, ROBO2, ROBO4, RORA, RPS2, RSRP1, RTL8A, RTN1, RUMY4, RUNX1T1, RYR1, RYR3, S100A2, S100A4, S1PR1, S1PR2, SACK1F, SAMD11, SAMD12, SAMD4B, SARNP, SAXO2, SCAMP3, SCAP, SCARA5, SCARF1, SCARF2, SCG5, SCUBE1, SCYL1, SDC3, SDK2, SDR39U1, SEC61G, SECTM1, SELENOK, SELENON, SEMA3G, SERINC2, SERPINB9, SERTAD4, SGIP1, SH3BGRL3, SH3GL1, SH3PXD2B, SHE, SHF, SHISAL1, SIAH1, SIGMAR1, SIPA1, SIPA1L2, SKIDA1, SLC11A1, SLC12A1, SLC12A7, SLC18A1, SLC25A39, SLC26A4, SLC2A1, SLC2A6, SLC35F1, SLC40A1, SLC44A5, SLC46A3, SLC6A8, SLC9A9, SLCO1A2, SLCO4A1, SMAD6, SMAD7, SMAD9, SMARCA4, SMARCB1, SMARCD1, SMO, SNRPB2, SNRPE, SNX10, SOCS3, SOX10, SOX8, SP140, SPACA6, SPAG17, SPHK1, SPNS2, SPTBN2, SRGN, SRM, SRRM3, SSBP4, ST3GAL4, ST6GALNAC5, ST8SIA1, ST8SIA5, STAB1, STAB2, STARD4, STC2, STEAP2, STK32B, STON1, SYT17, SYTL4, TAF10, TAF13, TAFA5, TAGLN3, TAL1, TANK, TAS1R3, TBKBP1, TCAF2, TCIM, TCP11L2, TEK, TEKTIP1, TFPI, TGFB2, TGFBR1, THBS2, THSD7A, TICAM1, TIE1, TINAGL1, TIPARP, TLCD2, TLE5, TM4SF19, TMC6, TMEM154, TMEM229B, TMEM244, TMEM63B, TMEM86A, TMOD2, TMPRSS5, TMSB4X, TMTC1, TNFRSF11A, TNFRSF21, TNFRSF9, TNFSF10, TNS1, TNXB, TOGARAM2, TOMM40, TOMM7, TP53INP1, TRAF1, TRAF3IP2, TRAF3IP3, TRAF4, TRAP1, TRAPPC5, TRIM2, TRIM22, TRPV4, TSKU, TSLP, TSPAN15, TSPAN18, TSPAN9, TSR3, TTC39A, TTLL12, TTN, TTYH3, TUBG1, UBALD1, UBB, UBE2S, UBL5, UBTD1, UGT8, UNC5B, USH2A, USHBP1, VARS1, VASH2, VAV3, VGF, VGLL3, VIPR1, VKORC1, VWF, WBP2NL, WDR86, WIZ, WNK4, WNT5B, YPEL1, YPEL2, YY1AP1, ZCCHC24, ZCWPW2, ZFAND4, ZMIZ1, ZNF142, ZNF320, ZNF358, ZNF385A, ZNF395, ZNF493, ZNF574, ZNF608, ZSWIM9, ZYX

Column: elife-32490-supp1.xlsx-WM852_DESeq2_2foldGenes-ensembleID
Caption: of 347 was downregulated (<2 fold change, p<0.05) in the LEC primed WM852* cells (**Supplementary file 1**)  related to Figure 2 and containing more than two fold significantly altered genes
Genes (860): ABAT, ABCA1, ABCA12, ABCA3, ABCA4, ABCB5, ABCG1, ABHD14A, ABHD8, ABI3BP, ABLIM1, ABRAXAS1, ABTB2, ACACB, ACE, ACSL5, ACTB, ACTR6, ACVRL1, ACYP1, ADAM12, ADAM15, ADAMTS5, ADARB1, ADCY2, ADD2, ADGRA2, ADGRB2, ADGRF5, ADGRV1, ADIPOR1, ADM5, ADRB1, AFF3, AGMAT, AGTR1, AHRR, AIF1L, AKAP3, AKR7A2, ALDH1A1, ALDH1A3, ALDOA, ALG3, ALPK2, ALPK3, ALS2CL, AMACR, ANGPT2, ANGPTL2, ANKRD1, ANKRD13B, ANKRD55, ANO2, ANPEP, ANXA9, AP1B1, APOL3, APOL6, ARHGAP27, ARHGDIB, ARL4A, ARRB1, ART4, ATG4D, ATP10A, ATP2C2, ATP5ME, ATP8A1, B3GNT7, B4GALNT1, B4GALNT3, BAG3, BAIAP2L2, BBLN, BCAP31, BCKDK, BCL6B, BCL9, BCO2, BCOR, BEAN1, BEST1, BHLHE40, BIRC3, BMP4, BMP8B, BMX, BRINP2, BRSK1, BST2, BTBD2, C11orf24, C16orf95, C1orf115, C5orf58, CA11, CA5B, CADM1, CADM3, CADM4, CALCRL, CALHM5, CAPG, CAPN5, CARD10, CARM1, CASP10, CAVIN2, CC2D1A, CCDC102A, CCDC141, CCDC146, CCDC149, CCDC30, CCL19, CCL20, CCND2, CCNJL, CD200, CD226, CD34, CD36, CD74, CD82, CD93, CDC26, CDC42EP1, CDC42EP2, CDC42EP3, CDH23, CDH5, CDH8, CDHR3, CDK16, CDKN1C, CDYL2, CEACAM1, CEP112, CERS4, CFAP54, CFAP57, CFAP69, CFAP70, CFH, CFL1, CFTR, CGNL1, CHL1, CHPF, CHRM2, CHST1, CHST8, CIITA, CITED4, CLCN2, CLDN1, CLMN, CLPTM1, CMTM7, CMYA5, CNNM4, CNTN4, COBL, COL1A1, COL1A2, COL4A3, COL5A3, COL6A3, COL6A6, COQ9, CORO2B, COX6C, COX7A1, CP, CPT1C, CPXM1, CRACR2A, CRIPT, CRYAB, CSMD2, CSNK2B, CTNNBIP1, CTSA, CTSS, CTSZ, CTXN1, CXCL2, CXCL8, CYB5R2, CYB5R3, CYCS, CYP1A1, CYP2S1, CYP51A1, DAAM2, DAG1, DAP, DAPK2, DBNDD1, DCSTAMP, DEPP1, DGKE, DGKI, DHRS13, DHRS3, DHRS7, DIPK2B, DLEC1, DLG2, DLGAP1, DLX5, DNAAF8, DNAH10, DNAH11, DNAH12, DNAH2, DNAH3, DNAH5, DNAH6, DNAH7, DNAJB9, DOCK2, DRD2, DUSP1, DVL3, DYSF, EAF2, ECHDC2, ECM1, ECSCR, EDC4, EDIL3, EDN1, EEIG1, EFCAB5, EFEMP1, EGF, EGFL7, EGR3, EIF4EBP1, ELMO1, EMCN, EMG1, EPB41L3, EPB41L4A, EPHA7, EPHB3, EPN1, EPS8L1, ERBB2, ERBB3, ERG, ESAM, ESM1, ESRRG, ETHE1, EVI5L, EXTL1, F11R, F2RL1, FABP4, FABP7, FAM124B, FAM174C, FAM217A, FAM222A, FAM89B, FASN, FBLN1, FBXL13, FCGRT, FCRLA, FEM1A, FER1L5, FES, FGD1, FGD5, FGF1, FGFR1, FGFRL1, FHAD1, FKBP3, FLG2, FLT4, FMC1, FNDC10, FOSL1, FOXD3, FOXF1, FOXK2, FOXM1, FOXO4, FOXP1, FOXP2, FRAS1, FREM1, FREM2, FSCN1, FSIP1, FSIP2, FSTL3, FTL, FUCA1, FXYD5, G6PC3, G6PD, GAA, GABPB2, GAK, GALNT15, GALNT4, GAMT, GARNL3, GAS7, GCNT2, GFAP, GIMAP4, GIMAP5, GIMAP6, GIMAP8, GIPC3, GIT1, GJA1, GJA4, GJB1, GLI2, GMFG, GNAZ, GPAA1, GPR137, GPR137C, GPR153, GPR3, GPRC5B, GPRIN3, GRAMD1A, GRIA4, GRK3, GSTO2, GUCY1A2, H2AC8, H2AX, H2AZ1, H2BC10, H2BC26, H2BC6, H2BC8, H3C11, H3C12, H3C8, H4C1, H4C11, H4C12, H4C13, H4C16, H4C2, H4C5, H4C6, H4C9, HAUS1, HCAR1, HCFC1, HCLS1, HECW2, HEY1, HHIP, HHIPL2, HIC1, HID1, HIPK2, HLA-DMA, HLA-DMB, HLA-DPA1, HLA-DQB1, HLA-DRA, HLA-DRB5, HMG20B, HMGA1, HMGCS1, HNMT, HPCAL1, HSD17B2, HSPE1, HTR1D, HTRA3, ICAM2, ID4, IDI1, IER3, IER5, IFI44L, IFI6, IFITM2, IGFBP4, IGFBP7, IGSF10, IL11, IL15, IL32, IL37, IL3RA, IMPG2, INO80C, INSIG2, INSR, IPO4, IQCC, ISG15, ITGB4, ITIH6, ITM2C, ITPK1, JAK3, JCAD, JMJD8, JPH2, KCNJ15, KCTD12, KIAA1217, KIAA1549L, KIF21B, KIF6, KLHL3, KLRD1, KSR2, KYNU, LAMA3, LAMB4, LAMP3, LARGE1, LBH, LCP2, LDB1, LDB2, LEF1, LEPR, LGI4, LHX1, LIPT2, LMO2, LOC400499, LONRF1, LONRF2, LOXL3, LOXL4, LRMDA, LRP1B, LRP5, LRRC2, LRRC32, LRTM3, LSMEM1, LURAP1L, LXN, LY6K, LY96, LZTS1, MACROD2, MAFK, MAGED1, MANEAL, MAOA, MAPK13, MAPK8IP1, MCF2L, MCF2L2, MCTP2, MDH2, MERTK, METTL26, MFSD12, MGAT4C, MGAT5B, MGP, MKI67, MLLT1, MMACHC, MMP15, MMP17, MMP2, MMRN1, MMRN2, MOV10L1, MPZ, MRC1, MRGPRX4, MROH8, MRPL23, MRPL37, MRPL4, MRPS18A, MRPS18C, MRPS2, MTUS1, MUC12, MUC6, MYBL2, MYCL, MYCT1, MYH15, MYO1G, MYO5C, MYO7B, MYRIP, N4BP3, NACC1, NAXE, NDOR1, NFASC, NFATC2, NFATC4, NFIA, NFIC, NGFR, NHSL3, NINJ1, NLRP1, NLRP3, NME4, NMNAT2, NMRK1, NOC4L, NOTCH1, NOTCH3, NOTUM, NOVA2, NPIPB11, NPIPB5, NPRL3, NPTX1, NRCAM, NSMCE2, NTN4, NTRK2, NTRK3, OAS2, OASL, OBSCN, ONECUT2, OPTN, OSR1, OTUB2, OTUD7A, PAIP2B, PALD1, PALM3, PALMD, PAPLN, PAQR5, PATL2, PCNX3, PCOLCE, PDE11A, PDE2A, PDK4, PDPN, PECAM1, PEDS1, PERM1, PET100, PFKFB2, PGAP6, PGF, PGLS, PIGQ, PIGT, PINLYP, PIP5K1C, PITPNM2, PKD1L1, PKD1L2, PKDREJ, PKHD1L1, PLA2G4C, PLA2G7, PLA2R1, PLCG2, PLCL1, PLEKHG4B, PLEKHH2, PLPP2, PLSCR4, PLXDC1, PLXNA4, PLXNB3, PMAIP1, PMEL, PODXL, POLD2, POLE4, POMGNT2, PPDPF, PPFIBP2, PPIC, PPL, PPP1R14C, PPP1R16B, PPP1R9A, PPP2R2B, PPT2, PRAF2, PRDM8, PRDX1, PREX1, PREX2, PRKCD, PRR5L, PRRC2A, PRSS33, PRUNE2, PSMC3, PSMD10, PSMF1, PTCH1, PTGES, PTHLH, PTPN6, PTPRB, PTPRN, PTPRO, PTPRZ1, PXN, RAB1B, RAB27B, RAB5C, RAC2, RAET1E, RAMP1, RAMP3, RAPGEF4, RAPGEF5, RARA, RASD2, RASGRP3, RASIP1, RASL12, RASSF2, RELN, REM1, RGS16, RGS19, RHBDF1, RHOB, RITA1, RNF121, RNF125, RNF126, RNF144B, RNF152, RNF26, RNPEP, ROBO2, ROBO4, RORA, RPS2, RSRP1, RTL8A, RTN1, RUMY4, RUNX1T1, RYR1, RYR3, S100A2, S100A4, S1PR1, S1PR2, SACK1F, SAMD11, SAMD12, SAMD4B, SARNP, SAXO2, SCAMP3, SCAP, SCARA5, SCARF1, SCARF2, SCG5, SCUBE1, SCYL1, SDC3, SDK2, SDR39U1, SEC61G, SECTM1, SELENOK, SELENON, SEMA3G, SERINC2, SERPINB9, SERTAD4, SGIP1, SH3BGRL3, SH3GL1, SH3PXD2B, SHE, SHF, SHISAL1, SIAH1, SIGMAR1, SIPA1, SIPA1L2, SKIDA1, SLC11A1, SLC12A1, SLC12A7, SLC18A1, SLC25A39, SLC26A4, SLC2A1, SLC2A6, SLC35F1, SLC40A1, SLC44A5, SLC46A3, SLC6A8, SLC9A9, SLCO1A2, SLCO4A1, SMAD6, SMAD7, SMAD9, SMARCA4, SMARCB1, SMARCD1, SMO, SNRPB2, SNRPE, SNX10, SOCS3, SOX10, SOX8, SP140, SPACA6, SPAG17, SPHK1, SPNS2, SPTBN2, SRGN, SRM, SRRM3, SSBP4, ST3GAL4, ST6GALNAC5, ST8SIA1, ST8SIA5, STAB1, STAB2, STARD4, STC2, STEAP2, STK32B, STON1, SYT17, SYTL4, TAF10, TAF13, TAFA5, TAGLN3, TAL1, TANK, TAS1R3, TBKBP1, TCAF2, TCIM, TCP11L2, TEK, TEKTIP1, TFPI, TGFB2, TGFBR1, THBS2, THSD7A, TICAM1, TIE1, TINAGL1, TIPARP, TLCD2, TLE5, TM4SF19, TMC6, TMEM154, TMEM229B, TMEM244, TMEM63B, TMEM86A, TMOD2, TMPRSS5, TMSB4X, TMTC1, TNFRSF11A, TNFRSF21, TNFRSF9, TNFSF10, TNS1, TNXB, TOGARAM2, TOMM40, TOMM7, TP53INP1, TRAF1, TRAF3IP2, TRAF3IP3, TRAF4, TRAP1, TRAPPC5, TRIM2, TRIM22, TRPV4, TSKU, TSLP, TSPAN15, TSPAN18, TSPAN9, TSR3, TTC39A, TTLL12, TTN, TTYH3, TUBG1, UBALD1, UBB, UBE2S, UBL5, UBTD1, UGT8, UNC5B, USH2A, USHBP1, VARS1, VASH2, VAV3, VGF, VGLL3, VIPR1, VKORC1, VWF, WBP2NL, WDR86, WIZ, WNK4, WNT5B, YPEL1, YPEL2, YY1AP1, ZCCHC24, ZCWPW2, ZFAND4, ZMIZ1, ZNF142, ZNF320, ZNF358, ZNF385A, ZNF395, ZNF493, ZNF574, ZNF608, ZSWIM9, ZYX

Column: elife-32490-supp1.xlsx-Bowes_DESeq2_2foldGenes-hgnc_symbol
Caption: of 347 was downregulated (<2 fold change, p<0.05) in the LEC primed WM852* cells (**Supplementary file 1**)  related to Figure 2 and containing more than two fold significantly altered genes
Genes (524): A2M, ABCA3, ABCA4, ABCA5, ABCA6, ABCG1, ABI3, ABLIM3, ACE, ACSL5, ACVRL1, ADA2, ADAM19, ADAMTS18, ADAMTS4, ADAMTS6, ADAMTSL3, ADCY4, ADGRF5, ADGRL4, ADM, ADPRH, ADRB1, AFAP1L1, AKAP12, AKR1C3, ALCAM, ALDH1A1, ALPK3, ALS2CL, ANGPT2, ANGPTL2, ANKRD1, ANKRD55, ANO2, ANPEP, APBA1, APBA2, APH1B, APLN, APOD, APOL3, APOLD1, AREG, ARHGAP24, ARHGAP25, ARHGAP26, ARHGAP29, ARHGAP31, ARHGDIB, ARHGEF15, ARHGEF28, ARID5B, ARMCX2, ARRB1, ARSJ, ART4, ATOH8, BCAT1, BCL6B, BGN, BHLHE40, BMERB1, BMP2, BMP4, BMP6, BMX, BST1, C1QTNF1, C1QTNF6, C1orf115, C2CD4B, CALCRL, CARD16, CARD6, CASP1, CASP10, CAV1, CAVIN2, CCL2, CCM2L, CCN1, CCN2, CCND2, CD274, CD34, CD36, CD59, CD93, CDH5, CEACAM1, CEBPD, CELSR1, CETP, CGNL1, CH25H, CHST15, CLDN5, CLEC14A, CLEC1A, CNTNAP1, CNTNAP3, COL12A1, COL15A1, COL4A1, COL8A1, COX7A1, CPT1C, CRIM1, CRIP2, CTHRC1, CTSH, CTSS, CXCL1, CXCL12, CXCL2, CXCL8, CXCR4, CYP1A1, DAB2, DAPK1, DCHS1, DEPP1, DHRS3, DIPK2B, DKK2, DKK3, DLC1, DLL4, DNAJC6, DOCK9, DPP4, DUSP23, DYSF, ECSCR, EDN1, EFEMP1, EFNA5, EGFL7, EHD2, ELMO1, EMC10, EMCN, EMILIN1, EML1, EMP1, ENG, EPAS1, EPHB2, ERG, ESAM, ESM1, ETS1, ETS2, EVC2, EXOC3L1, F2R, F2RL3, FABP4, FABP5, FAM107A, FAM174B, FAT4, FBN1, FERMT3, FES, FGD5, FILIP1L, FLI1, FLNC, FLRT2, FLT4, FN1, FOSB, FOSL2, FOXO1, FOXP1, FRMD4B, FRMD6, FRY, FZD4, GALC, GALNT15, GALNT18, GARRE1, GAS6, GASK1B, GBGT1, GCLC, GDF15, GDF7, GDPD5, GIMAP1, GIMAP2, GIMAP4, GIMAP5, GIMAP6, GIMAP7, GIMAP8, GJA1, GMFG, GNA14, GNG11, GPR4, GPSM3, GRAMD1C, GYPC, H2AJ, H3C11, H4C13, H4C6, HCLS1, HDAC9, HECW2, HHEX, HHIP, HIC1, HID1, HLA-B, HRH1, HSD17B2, HSPA1A, HSPG2, HTN3, HYI, ICA1, ICAM1, ICAM2, IER3, IFITM2, IGFBP4, IGFBP7, IL1R1, IL32, IL3RA, IL6, IL6R, IL6ST, INPP5D, ITGA1, ITGA11, ITGA3, ITGA5, ITGB3, ITM2B, ITPRIPL1, ITPRIPL2, JAG1, JAG2, JAK3, JUN, KALRN, KANK3, KBTBD11, KCTD12, KDR, KIAA1217, KIF17, KIF21B, KLHL3, LAMP3, LAPTM5, LAYN, LBH, LEPR, LGALS9, LIF, LMO2, LONRF3, LOX, LRG1, LRRC32, LTBP2, LXN, LY96, LYVE1, MAGEH1, MALL, MANSC1, MAOA, MAP3K8, MDFI, ME3, MEGF6, MEOX2, MFNG, MGLL, MGP, MID2, MMP10, MMP2, MMRN1, MMRN2, MOV10L1, MRC1, MT1E, MT2A, MVP, MYCT1, MYLK, MYLK2, MYOF, N4BP3, NFIB, NFKBIA, NFKBIZ, NHSL2, NID1, NID2, NINL, NNMT, NOS3, NOTCH4, NOX4, NPR1, NR2F1, NR5A2, NRN1, NRP2, NTN4, NYNRIN, OLFM1, OPTN, OSMR, OXCT1, P2RY6, P4HA3, PALD1, PALMD, PAPLN, PAPSS2, PAQR7, PCDH12, PCSK6, PDE2A, PDE4B, PDGFA, PDGFB, PDLIM3, PDPN, PEAR1, PECAM1, PGAP4, PGM5, PHETA2, PHF11, PHLDB2, PKHD1L1, PLA1A, PLA2G4C, PLA2R1, PLK2, PLSCR4, PLVAP, PLXNA2, PLXNA4, PPIC, PPP1R16B, PRCP, PRDM1, PREX2, PRKCH, PROS1, PROX1, PRR29, PRSS23, PTGS2, PTK7, PTPRB, PTPRE, PTX3, PXK, RAB31, RAB3B, RAC2, RALB, RALGAPA2, RAMP2, RAMP3, RAPGEF3, RASD1, RASGRF2, RASGRP3, RASIP1, RBMS3, RBP1, RCSD1, RECK, RELN, RFTN1, RGCC, RGL1, RGS3, RHBDD1, RHOJ, RIN2, RNF144B, RNF152, ROBO3, ROBO4, RPP25, S1PR1, SAMD4A, SCARF1, SCN1B, SCN3B, SELE, SEMA3A, SEMA3F, SEMA3G, SEMA6B, SERPINB2, SERPINB9, SERPINE1, SERPINH1, SH2D3C, SH3BGRL2, SH3RF3, SHE, SIGIRR, SLC16A7, SLC17A9, SLC22A4, SLC2A12, SLC30A3, SLC38A2, SLC40A1, SLCO2A1, SLFN11, SMAD1, SMAD3, SMAD6, SNCAIP, SNCG, SNX32, SOCS2, SOCS3, SOX17, SOX18, SOX7, SPINT2, SPNS2, SPRY1, SPTBN1, SQOR, SRPX, SRPX2, ST6GALNAC3, STAB1, STARD13, STARD8, STATH, STC1, STC2, STING1, STOM, SULF2, SULT1C4, SYNPO, TAL1, TBC1D8, TBX1, TCF4, TCN2, TEK, TFF3, TFPI, TFPI2, TGFB2, TGFBR2, TGM2, THBD, THBS1, THSD1, THSD4, THSD7A, TIE1, TINAGL1, TIPE3, TLR4, TM4SF18, TM6SF1, TMEM154, TMEM185B, TMEM204, TMEM216, TMSB4X, TMT1A, TNFRSF10A, TNFRSF10D, TNFRSF9, TNFSF10, TNS1, TNS2, TOR4A, TP53INP1, TPM1, TRIM22, TRIM48, TSPAN15, TSPAN18, TSPAN7, TSPYL5, TUBB6, UBB, ULK2, UNC5A, UNC5B, USHBP1, VAMP5, VAV3, VEGFC, VPS35L, VSIR, VWA1, VWF, WTIP, YPEL2, ZBTB16, ZFHX4, ZNF423, ZNF521, ZNF608, ZSWIM5

Column: elife-32490-supp1.xlsx-Bowes_DESeq2_2foldGenes-EnsembleID
Caption: of 347 was downregulated (<2 fold change, p<0.05) in the LEC primed WM852* cells (**Supplementary file 1**)  related to Figure 2 and containing more than two fold significantly altered genes
Genes (525): A2M, ABCA3, ABCA4, ABCA5, ABCA6, ABCG1, ABI3, ABLIM3, ACE, ACSL5, ACVRL1, ADA2, ADAM19, ADAMTS18, ADAMTS4, ADAMTS6, ADAMTSL3, ADCY4, ADGRF5, ADGRL4, ADM, ADPRH, ADRB1, AFAP1L1, AKAP12, AKR1C3, ALCAM, ALDH1A1, ALPK3, ALS2CL, ANGPT2, ANGPTL2, ANKRD1, ANKRD55, ANO2, ANPEP, APBA1, APBA2, APH1B, APLN, APOD, APOL3, APOLD1, AREG, ARHGAP24, ARHGAP25, ARHGAP26, ARHGAP29, ARHGAP31, ARHGDIB, ARHGEF15, ARHGEF28, ARID5B, ARMCX2, ARRB1, ARSJ, ART4, ATOH8, BCAT1, BCL6B, BGN, BHLHE40, BMERB1, BMP2, BMP4, BMP6, BMX, BST1, C1QTNF1, C1QTNF6, C1orf115, C2CD4B, CALCRL, CARD16, CARD6, CASP1, CASP10, CAV1, CAVIN2, CCL2, CCM2L, CCN1, CCN2, CCND2, CD274, CD34, CD36, CD59, CD93, CDH5, CEACAM1, CEBPD, CELSR1, CETP, CGNL1, CH25H, CHST15, CLDN5, CLEC14A, CLEC1A, CNTNAP1, CNTNAP3, COL12A1, COL15A1, COL4A1, COL8A1, COX7A1, CPT1C, CRIM1, CRIP2, CTHRC1, CTSH, CTSS, CXCL1, CXCL12, CXCL2, CXCL8, CXCR4, CYP1A1, DAB2, DAPK1, DCHS1, DEPP1, DHRS3, DIPK2B, DKK2, DKK3, DLC1, DLL4, DNAJC6, DOCK9, DPP4, DUSP23, DYSF, ECSCR, EDN1, EFEMP1, EFNA5, EGFL7, EHD2, ELMO1, EMC10, EMCN, EMILIN1, EML1, EMP1, ENG, EPAS1, EPHB2, ERG, ESAM, ESM1, ETS1, ETS2, EVC2, EXOC3L1, F2R, F2RL3, FABP4, FABP5, FAM107A, FAM174B, FAT4, FBN1, FERMT3, FES, FGD5, FILIP1L, FLI1, FLNC, FLRT2, FLT4, FN1, FOSB, FOSL2, FOXO1, FOXP1, FRMD4B, FRMD6, FRY, FZD4, GALC, GALNT15, GALNT18, GARRE1, GAS6, GASK1B, GBGT1, GCLC, GDF15, GDF7, GDPD5, GIMAP1, GIMAP2, GIMAP4, GIMAP5, GIMAP6, GIMAP7, GIMAP8, GJA1, GMFG, GNA14, GNG11, GPR4, GPSM3, GRAMD1C, GYPC, H2AJ, H2BC6, H3C11, H4C13, H4C6, HCLS1, HDAC9, HECW2, HHEX, HHIP, HIC1, HID1, HLA-B, HRH1, HSD17B2, HSPA1A, HSPG2, HTN3, HYI, ICA1, ICAM1, ICAM2, IER3, IFITM2, IGFBP4, IGFBP7, IL1R1, IL32, IL3RA, IL6, IL6R, IL6ST, INPP5D, ITGA1, ITGA11, ITGA3, ITGA5, ITGB3, ITM2B, ITPRIPL1, ITPRIPL2, JAG1, JAG2, JAK3, JUN, KALRN, KANK3, KBTBD11, KCTD12, KDR, KIAA1217, KIF17, KIF21B, KLHL3, LAMP3, LAPTM5, LAYN, LBH, LEPR, LGALS9, LIF, LMO2, LONRF3, LOX, LRG1, LRRC32, LTBP2, LXN, LY96, LYVE1, MAGEH1, MALL, MANSC1, MAOA, MAP3K8, MDFI, ME3, MEGF6, MEOX2, MFNG, MGLL, MGP, MID2, MMP10, MMP2, MMRN1, MMRN2, MOV10L1, MRC1, MT1E, MT2A, MVP, MYCT1, MYLK, MYLK2, MYOF, N4BP3, NFIB, NFKBIA, NFKBIZ, NHSL2, NID1, NID2, NINL, NNMT, NOS3, NOTCH4, NOX4, NPR1, NR2F1, NR5A2, NRN1, NRP2, NTN4, NYNRIN, OLFM1, OPTN, OSMR, OXCT1, P2RY6, P4HA3, PALD1, PALMD, PAPLN, PAPSS2, PAQR7, PCDH12, PCSK6, PDE2A, PDE4B, PDGFA, PDGFB, PDLIM3, PDPN, PEAR1, PECAM1, PGAP4, PGM5, PHETA2, PHF11, PHLDB2, PKHD1L1, PLA1A, PLA2G4C, PLA2R1, PLK2, PLSCR4, PLVAP, PLXNA2, PLXNA4, PPIC, PPP1R16B, PRCP, PRDM1, PREX2, PRKCH, PROS1, PROX1, PRR29, PRSS23, PTGS2, PTK7, PTPRB, PTPRE, PTX3, PXK, RAB31, RAB3B, RAC2, RALB, RALGAPA2, RAMP2, RAMP3, RAPGEF3, RASD1, RASGRF2, RASGRP3, RASIP1, RBMS3, RBP1, RCSD1, RECK, RELN, RFTN1, RGCC, RGL1, RGS3, RHBDD1, RHOJ, RIN2, RNF144B, RNF152, ROBO3, ROBO4, RPP25, S1PR1, SAMD4A, SCARF1, SCN1B, SCN3B, SELE, SEMA3A, SEMA3F, SEMA3G, SEMA6B, SERPINB2, SERPINB9, SERPINE1, SERPINH1, SH2D3C, SH3BGRL2, SH3RF3, SHE, SIGIRR, SLC16A7, SLC17A9, SLC22A4, SLC2A12, SLC30A3, SLC38A2, SLC40A1, SLCO2A1, SLFN11, SMAD1, SMAD3, SMAD6, SNCAIP, SNCG, SNX32, SOCS2, SOCS3, SOX17, SOX18, SOX7, SPINT2, SPNS2, SPRY1, SPTBN1, SQOR, SRPX, SRPX2, ST6GALNAC3, STAB1, STARD13, STARD8, STATH, STC1, STC2, STING1, STOM, SULF2, SULT1C4, SYNPO, TAL1, TBC1D8, TBX1, TCF4, TCN2, TEK, TFF3, TFPI, TFPI2, TGFB2, TGFBR2, TGM2, THBD, THBS1, THSD1, THSD4, THSD7A, TIE1, TINAGL1, TIPE3, TLR4, TM4SF18, TM6SF1, TMEM154, TMEM185B, TMEM204, TMEM216, TMSB4X, TMT1A, TNFRSF10A, TNFRSF10D, TNFRSF9, TNFSF10, TNS1, TNS2, TOR4A, TP53INP1, TPM1, TRIM22, TRIM48, TSPAN15, TSPAN18, TSPAN7, TSPYL5, TUBB6, UBB, ULK2, UNC5A, UNC5B, USHBP1, VAMP5, VAV3, VEGFC, VPS35L, VSIR, VWA1, VWF, WTIP, YPEL2, ZBTB16, ZFHX4, ZNF423, ZNF521, ZNF608, ZSWIM5
